Paper: PMC11708071
Gene lists read by software from the paper's tables and supplementary files (Rummagene). Names were converted to human gene symbols, whatever the organism studied; row order is not kept.

Column: 12885_2024_Article_13365.nxml-Table_2-Characteristics
Genes (6): ARMC2 ARMC5 ARMC10 ODAD2 ARMC1 ARMC7
